Paper: PMC3974640
Gene lists read by software from the paper's tables and supplementary files (Rummagene). Names were converted to human gene symbols, whatever the organism studied; row order is not kept.

Column: pgen.1004235.s010.xls-Tab_S2A-Unnamed_1
Caption: trait variants, including MTNR1B, HHEX/IDE/KIF11, CDKAL1, GIPR/QPCTL, C2CD4A (NLF1), GCK and ANK1 (Table 1, **Table S2A**)  (A) Association results of selected SNPs from the discovery GWAS, the CardioMetabochip and the de novo replication genotyping. (B) Meta-analysis of GWAS and CardioMetabochip studies: association results with parameters of insulin secretion and insulin action during OGTT for loci previously associated with type 2 diabetes (T2D), 2 hour plasma glucose during OGTT (2hPG), fasting plasma glucose (FGlu), fasting insulin (FIns) and obesity.(XLS)  Click here for additional data file
Genes (19): SCN2A, PRDX5, MTNR1B, WWOX, CHST8, KCNJ2, TENM3, CDKAL1, TAFA2, ANK1, IKZF1, C12orf75, PTPRM, UCN3, GRB10, HHEX, TMCC3, FRMD3, KCTD5

Column: pgen.1004235.s010.xls-Tab_S2B-Unnamed_3
Genes (136): SEC16B, GIPR, TMPRSS6, HOXC13, KCNK16, VPS26A, ZNF608, TP53INP1, ADCY5, LY86, MTNR1B, AMT, SH2B1, IGF1, PPP1R3B, PRKD1, DPYSL5, GCC1, TOP1, HMGA2, OR4S1, PRC1, PTPRD, CILP2, PEPD, SNX7, MSRA, G6PC2, RREB1, MTCH2, MAP2K5, KCTD15, SLC39A8, NEGR1, LARP6, VEGFA, CDKAL1, SRR, WFS1, SLC2A2, TLE4, CADM2, TMEM160, QPCTL, JAZF1, THADA, PDX1, GLIS3, GLS2, ARL15, ANKRD55, TLE1, KLF14, ZBED3, BLTP3A, PPARG, KLHL42, ETV5, KL, HNF4A, DNAJC27, FAM13A, CDKN2B, MTIF3, SGSM2, CRY2, NFE2L3, TNNI3K, IRS1, MAP3K19, TET2, ADAMTS9, ADRA2A, BCAR1, HIP1, MC4R, FAIM2, BCL11A, PDGFC, ELP1, P2RX2, GPRC5B, GRB10, MAEA, C2CD4A, WARS1, ZFAND3, ZMIZ1, ARAP1, NUDT3, DNLZ, DDX31, PSMD6, HK1, HFE, RSPO3, PCSK1, PTBP2, LRP1B, SPTA1, RBMS1, RPL27A, SLC30A8, GCK, SPRY2, DGKB, PROX1, KCNQ1, TFAP2B, ZFAND6, FTO, GNPDA2, TMEM18, FADS1, LINGO2, CCND2, MADD, ANK1, FOXA2, FANCL, GRB14, NRXN3, LYPLAL1, TCF7L2, BDNF, NOTCH2, FN3K, IGF2BP2, DUSP8, ERAP2, GCKR, UBE2E2, HMG20A, CPEB4, KCNJ11, AP3S2
